Gene lists read by software from the paper's tables and supplementary files (Rummagene). Names were converted to human gene symbols, whatever the organism studied; row order is not kept.

Genes (11): AIF1 BCL2 GFAP HSPA1A IRF3 MAP3K5 NQO1 PARK7 STING1 TBK1 USP14
Column: 41418_2021_767_MOESM19_ESM.docx-1-Primer
Caption: Supplementary Tables

Paper: PMC8329302
